Source: Rummagene, which extracts columns of genes from supplementary tables. Genes are given as human symbols even where the study used another organism, and not in the table's order.

Genes (35): TNF CASP8 CASP9 GSDMA IL1B TIRAP GZMB CASP1 IL6 NLRP7 PYCARD NLRP3 ELANE CASP3 NOD1 GSDMB PJVK AIM2 GSDMD GZMA SCAF11 IL18 GPX4 NLRP6 CASP4 NOD2 GSDME NLRC4 CASP6 PRKACA NLRP2 CASP5 PLCG1 GSDMC NLRP1
Column: Table_2.xlsx-1A-variable; Table_2.xlsx-1B-Unnamed_0; Table_2.xlsx-3C-variable
Caption: Click here for additional data file

Genes (26): CASP5 CASP4 NLRP2 NLRC4 GZMB GSDMA PJVK GSDMB PLCG1 NOD1 AIM2 NLRP6 SCAF11 GSDMD IL6 GSDMC GZMA TNF NLRP3 IL1B PYCARD NLRP7 CASP1 GPX4 CASP6 CASP8
Column: Table_2.xlsx-7B-Unnamed_0
Caption: Click here for additional data file

Genes (544): HRH2 QPCT PHTF1 PPP4R2 TP53I13 PTPRC RPL32 RPS2 RPS28 MAOA FEM1C ROCK1 PLSCR3 RPS26 CEP19 IL1RAP AQP9 CXCR2 FCHO2 SLCO4C1 TSPAN2 MCEMP1 B3GNT2 GPAT3 PTGDS IL1R2 NDUFA13 C8orf88 UBE2W ZBTB16 SIT1 GALNT14 RPLP2 TARP TMEM119 APRT FNDC3B HSPB1 MAPK14 RAB33B SAMD3 CSGALNACT2 PCED1A CYP1B1 SMAP2 ADISSP F2RL1 CENPX TPST1 RALB ELOB RPL18A MRPL41 LFNG STK3 YOD1 GSTP1 ZNF683 SPOCK2 HERC3 TRIM25 CLC ZDHHC19 TLR6 DUSP1 PAG1 AKR1B1 HBA2 LRRK2 IL33R PXYLP1 KLRK1 CD2 BOLA2B HAUS4 DACH1 STMN3 PLEKHF1 RPS5 HIF1A CD3D SDHAF3 GRB10 PRR5 ALPK1 IFI27 ARG1 SRGN IRAK3 GZMH SBF2 GNLY TDRD9 SLC26A8 OSBPL1A PFKFB2 SORT1 NDUFB7 EIF2AK2 CSGALNACT1 PEBP1 NDUFA11 PDZD8 PFKFB3 METTL26 WDR54 SEPTIN14 ANKRD34B ATXN1 TRABD2A HSDL2 NOP53 ABCA1 VSIG4 FLT3 B4GALT5 KLHL2 DNAAF11 KREMEN1 DPM3 STXBP5 ABHD5 ZNF593 FCRL6 ZNF429 GYG1 CRIP1 HMGA1 SORL1 FGD4 TCF7 CD7 RPL37A C12orf57 B3GNT5 FBL NLRC4 OLAH LAT S1PR5 PCNX1 TXNIP NAIP SAP30 TLR1 NABP1 REPS2 CCR7 FKBP2 PDZD4 SEPTIN9 NEK7 JAK2 GPR141 CXCR3 SYCP2 FKBP5 SOCS3 PPP1R3B UBXN2B FAM174C MRPL38 TET2 SELL PTPRCAP TLR4 RP2 CD8A IGLL5 KIF27 USP32 TLR2 ABHD14B TAS2R40 RESF1 XCL2 FGFBP2 SOD2 NME3 POLR2L RALGAPA2 CCPG1 HIPK3 MANSC1 S100A12 ALPL TRIM22 TSEN54 EEF1D FPR2 EPAS1 CLIC3 MGAM ERLIN1 CYB5R4 ADGRE2 RPSA2 PXK EXOC6 ARL4C CPD TCP11L2 ST6GALNAC3 TSC22D3 KIAA0825 GADD45A SLC25A6 IDI1 ZNF486 DOK2 CREB5 IL1R1 SLC5A9 MEF2A C19orf53 EDF1 SRM KIF1B ACSL4 RPL8 MBOAT2 AGFG1 FBXL13 AVIL ASPH DUSP2 RPL28 SIRPG SIVA1 LIME1 PADI2 MZT2B APBB1 HAPSTR1 SNRPN PHPT1 NDUFS8 CLEC4E CNTNAP3 SH3GLB1 HOPX RPLP1 HPGD PYGL PRDX2 QTRT1 FLT3LG RPL18 CCDC71L ABI3 MRPL54 RPS27 GPR27 CD274 RGS18 BMX LRRN1 SOS2 ADAMTS2 TLR5 ADM MMP8 MAL SNRPD2 CDK5RAP2 EXOSC5 RPS6KA3 NFIL3 SSH2 SIPA1L2 EIF3G ETS2 ZNF608 TMED8 SAMSN1 VNN1 TLR8 CX3CR1 LSMEM1 CPEB2 CCNJL OMG RPL13A PPP1R3D CD6 CD5 RPS21 CD55 E2F3 GALNT3 F5 MCTP1 TLR10 FCAR DNPH1 NDUFS7 CR1 GABRR2 H1-10 ST6GALNAC6 IRAG1 LRRC4 CD79B CLEC10A SDCBP PRMT1 CD8B VNN2 EEIG1 AIM2 SRPK1 CYSTM1 MAP4K1 CD247 LGALS2 MPP7 TGFA MOSPD2 RNF144B CHCHD10 EGLN1 CA4 KCNJ15 KLRF1 CUTA MIF GK DAAM2 RPL27A ADAM9 ANO9 NKG7 SKAP1 ATP6V1C1 FNIP1 NDUFV1 UGCG HYCC2 ZNF438 WDFY3 PSTPIP2 RNH1 GZMA CDK14 MGAM2 SH2D2A KCNJ2 CTBS ITPRID2 BRWD3 SULT1B1 RRAS SLC22A15 BIN1 IGF1R KLHL8 CD177 CCL5 ATP11B CD81 RPL35 ANXA3 ITM2C TBC1D8 CD52 PLSCR1 IRS2 CD27 ORM1 MAK SIGIRR RNF24 NME2 SLC8A1 TPPP3 ALOX5AP UBE2D1 BCL2A1 CTSW RPL36 FUOM OSBPL8 SPON2 IL32 EVL GZMB MT2A LIPN IPMK DDX60L RUNX3 MAP3K2 CCDC167 CSF1R ECHDC3 HRAS DPP7 IRF2BPL DICER1 GNG10 ADA ADGRG1 KATNBL1 KLRB1 MACIR PCED1B ITGB7 RPL38 NDUFB2 TRAPPC6A CCNA1 CD163 AQP3 CD4 ANKRD22 RPL13 ATP5F1D ZAP70 PRF1 PRDM5 CLEC4D NAMPT GRAP ACSL1 S100P IL18R1 GIMAP5 RPS19 BASP1 ADAM17 MZT2A CARD6 GCA NCR3 MAN2C1 ICAM2 NSUN7 GZMM CRISPLD2 KCNE1 PLIN5 KBTBD7 KLF7 IL2RB FPR1 ATP6V0E2 DHRS3 MYDGF TRIQK SLC40A1 FCGR2A GAS7 PLAAT4 SDF2L1 BCL7C PAXX PRUNE2 CHLSN PRRG4 SLC12A6 DHRS9 APC IFI27L2 SLC22A4 TMEM252 TMIGD3 PROK2 TNFRSF25 CD3E MAP2K6 SELENOM PLXNC1 FCGR3B TRMT2A DSC2 IL18RAP SEPTIN1 FCER1A MATK EEF2 TNNT1 NRBF2 SLC2A3 BCL6 ROPN1L HMGB2 MAP3K20 SLC37A3 LCK CNEP1R1 PPDPF LRRC70 HGF CD160 CD79A RASSF7 DOCK4 MICOS13 GADD45GIP1 GPR160 TECR SSR4 MEGF9 MTF1 RGS2 TNFAIP6 LPCAT2 CPEB4 MTARC1 LMNB1 RPH3A ZNF281 EVI2B NUDT1 RPL3 CD74 FHIP2A TGFBI GZMK NIBAN1 CD320 TBX21 UCP2 MZB1 TLE5 MCTP2 TIAM2 PELI1 FFAR3 CASP5 LSM7 CDC25B CA1 LOC102724023 ABHD14A RPS15 TMC6 HCST SPOPL HIP1 DGCR6L LIN7A NHP2 CREBRF
Column: Table_1.xlsx-Table_3-Gene
Caption: severe cell damage during viral infection and ongoing damage repair ( Figure 2A and **Supplementary Table 1**)  Click here for additional data file

Genes (11): DAZAP2 DDIT3 EEF1A1 NFKBIA TRIM22 MNDA PTMA TSC22D3 HCLS1 FOS HMGB2
Column: Table_1.xlsx-Table_8-TF
Caption: severe cell damage during viral infection and ongoing damage repair ( Figure 2A and **Supplementary Table 1**)  Click here for additional data file

Genes (74): EVI2B NKG7 RPL32 HLA-DRB1 ALPL RPS2 RPS21 CXCR2 NAMPT SRGN RPL18A RPL8 SSR4 IL32 ARG1 DUSP1 RPLP2 CD74 IGLL5 S100P IFI27 RGS18 RPS27 RPL28 RPS5 BCL2A1 CLC EEF1D SDCBP GZMH RPS19 CYSTM1 RPLP1 ANXA3 ORM1 TXNIP MMP8 FPR1 SOD2 CCL5 AQP9 MT2A VNN2 CD177 SMAP2 MZB1 GNLY RPL18 RPL3 MCEMP1 FCGR3B PELI1 RPL35 LGALS2 GNG10 RPL13 SAMSN1 RPL13A CD52 SELL CD3D CRIP1 HBA2 RGS2 CD163 RPS26 RPL36 RPS15 S100A12 IL1R2 PROK2 ALOX5AP RPS28 ACSL1
Column: Table_1.xlsx-Table_8-gene
Caption: severe cell damage during viral infection and ongoing damage repair ( Figure 2A and **Supplementary Table 1**)  Click here for additional data file

Genes (8): ETS2 STAT5B PTMA AIM2 FOS EEF1A1 PSMB5 NFKBIA
Column: Table_1.xlsx-Table_9-target
Caption: severe cell damage during viral infection and ongoing damage repair ( Figure 2A and **Supplementary Table 1**)  Click here for additional data file

Paper: PMC9343985
